Paper: PMC8463659 (part 1 of 2)
Source: Rummagene, which extracts columns of genes from supplementary tables. Genes are given as human symbols even where the study used another organism, and not in the table's order.

Column: Table_1.XLSX-Supp_Table_12_TargetScanPred-Supplementary_Table_12_TargetScan_mRNA_Target_Prediction
Caption: from the local VA medical center and community population (Table 1; complete data in **Supplementary Table 1**)  Click here for additional data file
Genes (650): KXD1, R3HDM1, OR10H1, TRIP10, DDX11, PIP4K2B, GABRB1, RAB10, SMAD1, MCAM, GNG12, UBE2D3, CRK, SNX3, ANP32E, VKORC1L1, YOD1, HAND2, H2AZ2, CELF3, RAD54B, ERH, EXTL2, SNX16, KLF9, PGBD5, CEACAM4, RNF146, CATSPER2, DLGAP2, RAP2B, ERLIN2, PDCD1LG2, TBC1D20, SLA2, TEPSIN, CDHR3, TMEM100, ADGRA3, ADAMTS5, ORC2, AKAP1, PAM, EED, DCUN1D3, PGGT1B, ZDHHC20, UBL4B, SEPTIN10, KATNAL1, GALR1, NPL, TRIM31, CLNS1A, KATNBL1, RPSA2, PIN1, PON2, WDR5B, TMCC1, CXCL14, PCBD2, RAB3D, SLC4A1, TMEM178B, WIZ, NNT, PFKP, STAC, BNC2, MYEOV, ADGRL2, DGCR6, MT3, ZNF20, ELAVL2, ARL4A, TXLNG, CYRIA, CTSV, TEX19, TMEM218, SMAP1, FTHL17, SMIM14, OR1C1, TMEM106A, PPIL3, NME1, CAPRIN2, SYNGR3, CBR1, NYAP2, PNLIP, OXR1, SLC24A2, OARD1, CDK8, RORA, ZNF605, BEX2, UBE2R2, SLC39A12, THRA, FBXO45, HLX, GAP43, TMEFF1, RILPL2, CEP76, CHIC2, SEC22C, STRIP1, GPR161, PRRG1, RBM41, IPMK, TNRC6A, KDM5C, RRAD, RNF220, ZNF300, ZNF765, SNX10, HP, NAP1L4, CRYBG3, YPEL2, MAML1, GPR137C, AMZ1, TSPAN12, LIN54, HS2ST1, NUBPL, ZNF75D, TSEN2, SLC35F1, GPR75-ASB3, ATOSA, TENT5A, SRCAP, CYYR1, TMEM132D, DYNLL2, PPM1B, ZNF557, SEPTIN7, POU2F1, NEURL4, EFR3A, UTS2B, RARG, RARB, HDDC3, PTGFRN, SEL1L, ZBTB41, TTLL7, SNX22, TAF5, GPD1L, GCG, LMOD2, LRP4, NDRG3, HSPA12A, LYPD6, FANCF, TMEM229A, LCLAT1, VLDLR, DDX52, RGMB, EGR1, TTYH2, NCSTN, RPL36A-HNRNPH2, HOXB2, UGT2A3, PTPN9, SUMO1, TWF1, ZNF784, ELMOD2, TTK, MSMP, SLC30A9, TMOD2, GAB2, ASB3, NHLH2, CCNT2, NAA50, KLF6, CALN1, ZCCHC2, RTN4RL2, SLC6A6, UBXN2A, TMEM115, GTF2H3, TFR2, WSB1, PGCKA1, KLF10, SLC32A1, CLMP, NCKAP1, MOSMO, EMX2, CROT, GNAI2, SOX9, GRB2, DRD1, KCNS2, EPHA7, CYB561A3, FAM91A1, FAM53C, ANKHD1, ZSCAN25, EPC2, WDR82, BCL2L14, AMER2, KAT2B, RNF144A, FOXB1, EAF1, PLA2G4C, YBX1, GALNT1, OTULINL, NUMBL, BMP2, SPCS2, FKBP3, MYLK4, DOC2A, EBF1, C12orf43, B3GNT5, COX4I1, FCHO2, PKIA, PPTC7, ZNF181, CMKLR1, TTC39A, RNF19A, GSKIP, TAF1D, RNF181, LAMP2, ING3, CORO2A, BMP2K, TENT4B, GLYR1, STK38L, MAPRE3, TMEM236, OVOL1, RPS20, ANKFY1, METTL9, SLC16A2, EPHA5, ACSL6, GOT2, DFFA, RHOQ, C1orf21, ITGA6, TULP4, SAP30, CFL2, OSM, CTNND1, HCRTR1, MINPP1, CKS1B, MIPOL1, GALNT9, WNK4, TTLL2, IFNA4, CAMK2N1, PEX11G, GALNT7, ISM1, CEP63, MASTL, IVD, RAPGEF4, ZBTB18, ST6GALNAC3, BTBD10, ARL15, E2F1, SEC23A, NECAP1, ZBTB10, NMNAT1, TRAPPC14, SLC17A1, CSF2RA, ORAI2, TRIT1, LIN28A, AFAP1L2, KLRC1, NDEL1, DENND5B, LRAT, OMG, TIMM23, LYRM2, SCLY, ZNF608, PIMREG, DENND10, TMEM123, RAD23B, KCTD9, SHB, SMOC2, RXYLT1, ZPBP2, OPCML, CAND1, REEP3, ZNF345, FGF9, ATAD2, EDEM3, L3MBTL4, LHX5, COX8C, SLC16A12, RRP36, TEX26, STK3, SLC22A16, TCIM, ASPA, ADAM10, CDCA4, DTNA, P4HA2, GALNT16, LEP, FAM220A, TMEM87A, SOX11, COL25A1, GNA13, DKC1, SNX12, LYSMD3, ATP6V1A, SERPINB11, SPIDR, CSNK1A1, CACNG8, GNAQ, BRMS1L, ZBTB34, ODR4, WASF1, CDC37L1, BTBD19, TLR4, S100PBP, RPRD1A, CELF2, TIPE1, GUCY1A1, CCDC178, RCC2, DNAJC27, ANKRD12, RAB17, KLHL5, IL18, WDR31, SELENOF, INHBB, CALU, CREB3L1, SVOP, RAB27B, CAT, DESI2, SIX4, NRL, DAAM1, NT5C1A, KCND3, CYB561, TSG101, CYB561D1, FOXJ3, REV1, WASHC3, IPO7, ZNF711, TMEM186, RGS17, FNDC5, SAR1B, GPR155, VEGFA, MAP3K21, CDK6, TMC7, HCAR1, CCDC117, RTF1, ADO, CSF1, PLAT, YAF2, TTPAL, HOXB8, IGFBP3, BDNF, FARS2, RAP2C, BAG2, P4HA1, RFC1, SATB1, DOCK7, SLC41A2, KMT2B, CYBRD1, PPP1CC, PGPEP1, SRP14, CHST14, RIC1, ZC3H12C, ZNFX1, OR52N2, PARP2, LACTB, DNAJB9, SLC29A3, RASA1, ACKR4, ZMAT3, FES, BCL2L1, EIF1, YPEL5, NDRG4, EPB41L2, NOG, TSSK2, AKAP5, SLC35A5, RXFP4, CTDSP2, KLRC2, CCNE2, TUSC3, SNX18, PPP6C, TMEM181, TFDP1, FRRS1L, WDR7, FOSL2, SYNGR1, OVCA2, HS3ST5, ZNF302, THEMIS2, PITX2, LRRC8D, ADAM9, CCL1, TERT, LONRF1, CPNE8, GDF11, ADRA2A, HEATR5B, RNF7, CAPN1, MKRN3, TMEM170B, BACH1, SULT1C4, LHFPL2, XPO1, GPR31, PEDS1, MEIOB, MSANTD3-TMEFF1, GIMAP2, VEZF1, OXSR1, KIF1B, SOX4, HDGFL3, KCNQ1, SETD4, PANX2, TH, PLCD4, LHX8, INPP5A, ZIC3, DUSP10, EGR2, SRSF10, PEDS1-UBE2V1, ACTC1, LHX2, TCF7L2, PLCD1, SPRY1, REST, RLIM, FEN1, ABRAXAS2, CELSR3, PFN2, PLLP, DCBLD1, FAM234B, ZIK1, RAB28, EIF4G2, IL22RA1, FICD, STAG2, ARHGAP19, ZNF597, TMEM260, CEP55, ERLEC1, ENDOG, ANKRD17, PPP1R2, CYP3A5, SERTAD4, CTNNA1, MLIP, ACTRT3, SLC20A2, NAA20, N4BP2, GLRX5, ABHD17C, UBE2V1, NPM1, FBXO40, SNX2, PSRC1, PPP3CA, VMA21, WNT9A, MAP2K1, CILP, TASP1, RAN, CBY3, SCN1A, KIF23, ANKRA2, GINM1, SCN9A, DDAH1, UBE2D1, C15orf40, FZD5, USP45, GPRIN3, CENPH, HECTD2, PKNOX1, CPM, ZNF226, SCRN1, MSANTD4, NFE2L2, YTHDC1, WDR44, IFNA17, CDC14A, DDR1, PTS, SYNGAP1, MARVELD1, SFXN2, CD53, HPR, WNT5A, SYK, ERG, E2F7, LAMTOR4, FSAF1, EDNRA, SATB2, HPCAL1, BRD10, HNRNPD, AARS1, MED17, TTYH3, MEAF6, SIX1, CBX3, SIAH1, ZDHHC22, MICAL1, PIP4K2A, ZNF431, DPH1, C6orf47, PLEKHG7, CPLX4, INO80D, ZNF800, UQCC3, MPZL1, SOCS6, ATRNL1, C1R, ARMC1, GRHL2, PSMB7, HERC4, ERI1, IL10, PRRG4, RUNX2, MMD, FKBP14, TXNDC12, MAPK10, SLAIN1, ARSK, ETF1

Column: Table_1.XLSX-Supp_Table_12_TargetScanPred-Unnamed_3
Caption: from the local VA medical center and community population (Table 1; complete data in **Supplementary Table 1**)  Click here for additional data file
Genes (193): ATRNL1, METTL17, SLC38A11, PPP2CB, ARID2, PHF20L1, SYT2, LYPD6, CMKLR1, C11orf87, CAPRIN2, GPR31, TEX26, UBD, ATP7A, TEX36, PEA15, GRID2, FICD, PDCD1LG2, CENPK, CCDC91, GDF5, BOLL, EIF1, OBI1, NXF1, ZNF597, BRI3, DCUN1D1, HECTD2, DPYSL3, NOL4, ITPK1, NAT14, NREP, HECW2, LEMD3, FARS2, DNAJB9, PIK3CB, SLC10A7, WDR47, TRIP10, FBXO3, NPR3, NRXN3, SLC24A2, SLC22A16, SOCS2, OSM, CRK, OSGIN2, TEAD1, DUSP9, CHIC2, SUCNR1, MYCBP2, PPP1R7, CCSER1, TUT4, SETD4, ZMAT3, RLIM, PYURF, RILPL2, MED17, GIMAP2, POLR2H, SPRY1, BEX2, RNF7, ALCAM, CXCL14, IFT25, GTF2H1, PLK5, C8orf44-SGK3, GALNT9, DDX6, KRTAP2-4, H3-5, OSTF1, MED30, EMX2, OSBPL11, OR4D1, ANKRD29, DENND10, VMA21, IL10, PKNOX1, PHF21A, ARSK, MACIR, RICTOR, DRD1, KRTAP20-2, GUCY1A1, CSF1, CNIH1, CCL1, SLC39A12, LUC7L3, SLBP, PAK1, CHSY1, PFKP, DLL1, FOXJ3, PSMD12, ST8SIA3, PSMA2, PNN, SS18, PTPRD, EP300, CDCA4, TMEM43, PDE7A, WASHC3, SNX18, SKAP2, PAIP2, FSAF1, TFRC, SRP14, MS4A6E, CENPH, TTK, ESRRG, CHST14, FBXO28, MARCHF3, WNT10B, OXSM, GEMIN6, NDUFAF2, CPSF2, AGO4, ANP32E, C19orf47, CRYBG3, E2F5, FTHL17, RB1, RPSA2, SAP30L, PIGA, MAFG, TMEM54, GINM1, CDC14A, TMEM236, TJAP1, GIMAP7, PAQR8, BTBD10, ADAM9, FAM81A, FRRS1L, CBLL1, IPMK, ARL4A, DNAJC27, DAW1, ST6GALNAC3, SELENOF, RPL24, STT3A, CYTH3, HSPB3, UMOD, RMI1, SGK3, DENND5B, ZNFX1, KIF23, NNT, CAMK2A, ELF5, MIA3, ISL1, POU3F2, SPPL3, SYS1, TBC1D20, TIMM9, MASTL, PSMA4, UBE2D1, SCAF11, SI

Column: Table_1.XLSX-Supp_Table_12_TargetScanPred-Unnamed_6
Caption: from the local VA medical center and community population (Table 1; complete data in **Supplementary Table 1**)  Click here for additional data file
Genes (474): RASAL2, PURG, PSMA4, BACH2, MACIR, KRTAP2-4, RICTOR, PHF20L1, TMOD2, CALN1, EVA1A, OSTF1, SYVN1, PRXL2A, SLC16A2, BORCS6, SRSF2, NEU1, SAMD10, IER2, NOL4, HECW2, MEOX2, NHSL3, ITPK1, TEAD1, RAPGEFL1, QKI, AGO4, TGFBR1, C11orf87, SLC10A7, KMT5C, MFN1, RFXANK, NDUFAF2, UMOD, MYBL1, PCGF6, LUC7L3, HSPB3, HS3ST5, THEMIS2, POU6F1, NREP, PDE7B, PCDH1, SI, SHISAL1, BRWD1, OBI1, OSGIN2, NRF1, PCTP, PRKAA1, APOC4, ALCAM, PTGES3, WIZ, ISL1, GRID2, BRMS1L, SPOCK1, KCNJ15, MIA3, LDAF1, FRMD6, MYT1, COPZ1, RPL24, LRP12, LDLR, KLF7, LURAP1L, RUFY3, DNAJC14, FBXO28, FZD5, FGF10, EXO5, RNF103-CHMP3, C8orf44-SGK3, LHX9, OXSM, C10orf105, MAPRE3, C21orf91, TRAPPC6B, NAT14, CDADC1, ZNF385A, TTC7A, ATP7A, MEGF9, DENND6A, ANPEP, HOXB2, CORO2A, DAW1, KCNH7, TRIM71, EDEM1, SAP30L, ELOVL4, CBFB, DCUN1D1, BTF3L4, NPAT, ZBTB4, CRB2, PPP2CB, ZCCHC14, PLCD1, TMEM54, GGA2, ZBTB18, BMP3, EIF4EBP1, PAK1, EAF1, ZBTB34, AKAP1, HOXB1, SATB2, SYT2, KRTAP20-2, SCAF11, PSMB8, GMIP, CHMP3, HCN3, TET2, TJAP1, SH3BP5L, SPRY1, CD2AP, FAM81A, GAP43, RBM7, GCNT1, DPYSL2, TNF, FAM107B, GRB10, IST1, ITGA1, LOXL1, BTBD7, ORC2, CBLL1, PGAP3, KCTD15, KIF13A, SOX4, MS4A6E, UBE2D1, LRIG2, CBX7, NECAB3, TUT4, GALNT14, PTPRD, LRFN2, NXF1, FBXL5, KCNA4, EMX2, POU4F1, ST6GAL1, LIN28A, CPEB3, FAM131B, PIGA, SULT4A1, CAMLG, TEX36, GEMIN6, GTPBP2, CNOT6L, SS18, SELENON, WASL, MTMR10, GIMAP7, SEMA4F, TFRC, RNF144B, CCNJ, CDS1, CCDC126, FASTK, PHF14, CHSY1, DYNC1LI2, ZNF800, GDA, NEURL4, SUCNR1, THOP1, SP2, GADD45B, GLB1L2, NIPAL4, PHF20, THY1, CYTH3, IRF4, OGFR, RBM25, TTK, TNFAIP3, LIN28B, ZNF460, CENPK, ARHGAP12, PTPN18, VWC2, SERINC3, ATP2B2, TMEM86A, ESRRG, GDF5, OSBPL11, OR4D1, MFHAS1, CDC42BPG, WDR47, KDM2A, BOLL, SATB1, POLR2H, AGGF1, SPRY4, KLHL6, SKAP2, CHIC1, PDE7A, HNRNPH3, ZNRF3, UBD, PTPRG, DPYSL3, SLITRK6, ESCO2, EGR1, PEA15, CEP85, KCNJ10, GPC4, B3GALNT2, SOCS5, RPS6KA5, STT3A, SBNO1, PI4K2B, C19orf47, NPR3, CLCN6, PLEKHF2, SMOC1, ABHD3, VCF1, CGN, ZSWIM6, DDX6, ZBTB35, BMPR2, BDNF, RASL10B, NKAPD1, IL16, INHBA, KHNYN, H3-5, MID1IP1, CCT6A, BAHD1, WNT10A, ST18, DEDD, HPRT1, LBH, ZNF624, PLK5, PHF21A, CNIH1, ITGA9, LIPA, BDH1, SOCS2, SCD5, METTL17, GK5, E2F5, RAPGEF5, TBL1XR1, ELOVL6, USP45, NAP1L3, GPC6, MMGT1, VPS37A, MAFG, SYS1, KCNA1, LIN54, TSC1, MTMR3, PIK3CB, TMEM43, CDK19, SPPL3, ACBD3, PAQR8, PPP1R7, CDK6, CHIC2, OXSR1, EBF4, EIF1AD, ELF5, MAF, CCDC91, CAMSAP3, RYBP, PYURF, SLBP, FBXW4, BTG2, SLC39A9, DENND1A, HOXB3, CYP2U1, RILPL2, NALF1, PFN2, AKAP11, ZNF76, MDM4, IFT25, EP300, RAP2C, RAF1, SMARCD2, ESRRA, BNIP3, BNC2, ABCC5, SPHK2, SLC24A2, ST8SIA3, SEMA4C, SANBR, LRIG1, DDB2, ENPEP, FBXO48, EMID1, MYCBP2, MSI1, TSNARE1, TMEM120B, ATG16L1, TMEM123, DYNLL2, C4orf36, BMF, SLC46A3, OTX2, CSF1, CACNB3, HOXA3, STX6, MYEOV, PSMA2, KLHL3, MAP3K11, YTHDF2, BLZF1, TP53INP1, DGKE, RCC2, BRI3, INHBB, PAIP2, DLL1, FMR1, PMEPA1, MBD1, PXDC1, PNN, MARCHF3, CYP24A1, WNT10B, ABHD6, FAM13A, GGT7, KCNS3, CPSF2, DUSP9, BBX, LCOR, BHLHE40, TAF5, HDDC3, SLC44A1, DIS3L2, TSC22D1, WARS1, MAMDC2, UXS1, PPARG, NRXN3, PKP4, CYB5R4, TMC7, SEMA4D, CCSER1, TNFSF4, TACC2, ECE1, LEMD3, RMI1, SNX18, ARL4A, LDLRAD4, WSB1, NPEPL1, CTDSP2, TIMM9, ELFN1, MED30, ELOVL1, MMP19, SLC6A6, RAI2, RHOQ, FBXO3, CALM2, PCNX1, MAP3K10, KLF13, ENAH, MTCL1, MAVS, LFNG, CLCN5, CAMK2A, PSMD12, LONRF3, MAPK12, ENPP1, GJA1, EREG, GLYR1, ANKRD29, ARID2, EIF4G2, NECTIN3, SLC67A2, RB1, ETV3, RAB21, FBXO45, LRRC10B, HK2, SLC38A11, POU3F2, SSUH2, GTF2H1, KBTBD8, TCF7L2, LRP8, SGK3

Column: Table_1.XLSX-Supp_Table_13_miRDBPred-Supplementary_Table_14_miRDB_mRNA_Target_Prediction
Caption: from the local VA medical center and community population (Table 1; complete data in **Supplementary Table 1**)  Click here for additional data file
Genes (2031): MTCL2, SYPL1, SLC9A8, UBR3, CALD1, MMP2, TRAPPC14, RAB12, DCTN4, RTN4IP1, REST, SCYL3, SLITRK2, TRIO, ZNF608, SOS1, SPO11, HLTF, TANC1, GOT2, DSTYK, USP48, BTF3, INHBB, PAX3, IFNA17, ADGRA2, C5orf24, TUSC2, LYRM7, SLC44A1, SNX16, PCDHB10, AFG2A, FBXL5, RLN1, JPT1, PSME4, KATNAL1, NABP1, THRA, RCAN2, DOCK4, TSPAN16, STRIP1, IGF2R, ARPP21, ONECUT2, KMT2A, MYO5A, ZEB2, LRP8, IRF4, MIA3, TRIM13, KLF12, RRAS2, TRIM37, USP33, ZNF569, PBX3, CRACDL, STXBP5, PAX9, TULP4, SRGAP3, ZDHHC17, NRG3, GRIA3, CERCAM, SEPTIN8, ARAF, FIGN, ANKRD52, MAT2A, COL25A1, NCKAP5, ADAMTS5, HS3ST3A1, IL1RAP, PPID, SCAMP5, NR2C1, COL13A1, ARPP19, EVI5, ADAM19, RLIM, HTR2A, PCBP2, P4HA2, NACC2, ELAVL1, ACVR1, TMEM167A, PAXBP1, KCNJ10, ZBTB14, GNAO1, PCLO, PEX13, ARHGEF6, TENT5A, C4orf51, CCNJL, NRXN3, OTX2, ERLIN1, PPP3CA, TET1, FAM199X, FASTK, PPP3CB, WDR44, ENTPD1, EED, ERG, CDK13, KBTBD8, FZD3, CNOT12, NSG1, SULT1C4, NLGN1, C2CD2, PI4K2B, ADARB1, CHST14, ZNRF1, EAF1, GLDC, SLF2, PSD, CHL1, TSTD2, RNF14, FAT2, NAPEPLD, PANX2, KIAA0408, RARRES1, CMTM4, NR2C2, RRM2, STAM2, KIF16B, SH3RF1, KLF8, PLXDC2, MFSD6, GABPB1, SPINK7, MXRA5, ZDHHC1, CEP15, ARMC1, BNC2, MIER3, YBX3, GOSR2, IP6K3, B3GALT2, CAMK2N1, RARG, STOX2, SPC24, RASA2, TASP1, ATP2A2, DNAJB9, SUB1, SLC45A4, TAB2, PIK3R3, FZD4, JAKMIP3, ENTREP2, PRRC1, ATP12A, SLC25A24, EREG, SLMAP, GPATCH2, CSNK1G1, XRN2, DSG2, ELOVL2, SLC22A23, TMEM127, ATL2, DIO2, INTS15, ARK2C, RBFOX1, CTSK, ZFAND1, TRMT10A, TRUB1, SOX9, WDR82, GABRB1, DIDO1, PFKP, EPHA4, MED4, ZNF644, PCGF3, RNF139, PNPLA4, RASGRF2, ALG10B, ITGA6, RGS22, ST6GALNAC3, IFNA4, EDEM3, CFHR5, OTUD4, DNAJC13, RUNDC3B, CDC23, SOCS1, TMEM87A, ENTPD4, CAMK2N2, IGSF10, TLCD4, GABRB2, LARGE1, NRCAM, ABHD2, GRB10, PAG1, CUL3, KRABD5, CNST, PPFIBP1, SERBP1, ARHGAP26, MAN1A2, ZBTB7A, PLEKHM3, TNXB, IL6ST, CALB1, ZNF667, CWC27, RASL11B, HAS2, TBC1D10B, BNIP3L, RNF207, KMT5B, PCGF5, GALNT1, TTLL2, CERS6, SLC26A4, SLC40A1, IQCB1, RNPS1, EIF4B, ZBTB6, EPC2, MAP3K13, ATXN7, CDK8, PSMD7, AMIGO2, TENT4B, TNFRSF21, AKAP13, MMD, REPS2, U2SURP, VPS37A, TMEM169, LRP6, LMBR1, SEMA3C, B3GNT5, GATM, ZNF382, VHL, BTG2, KRIT1, BCL7A, FRMPD1, TBC1D2B, PDE3B, ZBTB20, LUC7L2, TXNDC12, UXS1, KIF3B, SMAP1, GIGYF1, GPR85, ZNF507, ATXN7L1, CRK, ZNF280C, SCN1A, HEY1, PGBD5, ZNF281, TP73, GABRG1, KIF26B, NRIP1, PCBP1, PPP1R21, P3R3URF-PIK3R3, PTPN21, BNIP2, TRPM7, SALL3, PRR14L, PIK3CG, RAB5B, PDXDC1, UBE2G1, GNPDA1, SPIN4, YPEL5, MSI2, HS3ST5, NRF1, GNG10, RAPH1, NR3C1, CPSF6, PPP4R4, TNRC6A, TMEM33, ADAM10, NEDD4, SLC4A8, CTNND1, ARK2N, PURB, USP6, ZDHHC9, ZNF800, MED28, PGM2L1, EEF1A1, FNIP2, PHAF1, NAP1L5, DKK3, SST, CSNK1G3, SORL1, ORMDL3, PABPC5, ADCY2, TRAF3, AAK1, HLF, FNBP1L, ARHGAP12, APP, FAS, SEPTIN2, CPNE8, PPP1R12A, SLC6A19, ZNF597, SETD5, BBS5, SNAI2, AK4, PLCH1, STAC, SLC25A21, CSK, CHRM2, GAREM1, VEZT, FAT4, DGKK, PPTC7, PDE4D, TMEM100, PDE3A, SPIRE1, ZSCAN20, SLC46A3, NCAPG2, GRIN2A, MKNK2, ADGRL3, GOLGA4, SNTB2, STX2, RPS6KA4, SMAD5, SLCO6A1, RBBP7, PGCKA1, ADH5, STK11, RETREG2, CDH20, TAOK1, PER2, CHST1, KLHL20, AGFG2, NUS1, PLS1, WAPL, AP4E1, CHD7, LIFR, UBE2V2, MROH9, NTNG1, NFATC2, PDSS1, MED12L, TXLNG, LIMK1, VPS26B, ADAM9, LMO3, SMNDC1, MIMS1, AMER2, ITGB8, TPBG, UBXN2A, PLAGL1, TMEM181, KIAA1549, SLC35B4, ZNF236, EPG5, SIX4, SMAD4, CAPN15, ST8SIA4, NEMF, TTBK1, PIANP, PRKCB, USP2, CCNG2, NAP1L2, SAMD12, ERICH3, TMED5, BMPR2, AGTPBP1, CERT1, EPPK1, ARHGEF3, ATF2, CXXC4, PMS1, KIAA0513, PCBP4, MAGI3, ATL3, TMEM168, SLC24A2, CECR2, ZBTB43, CMPK1, PLPP6, DUSP8, F3, CCDC186, CD69, RAB30, STRBP, AKAP5, ATXN1, OMG, ST18, MAP3K8, RNF168, GALNT7, CORO2B, SIKE1, PPP6C, ABCC9, SCN2A, GNPDA2, PTGFRN, LIN28B, PCDH17, EIF5A2, PAWR, RRAD, SLC33A1, ZFC3H1, GSKIP, MTPAP, FOXK2, CCNI2, ANK3, BCL10, TGFBR2, ZNF25, E2F7, RGL1, DDHD1, PRR16, ESCO1, TTLL7, MUC4, FSD1L, PPP1R15B, BOLL, SLC4A5, EIF1, TBC1D17, USP38, FSAF1, PPP6R3, EPHA7, BCL9, SCARA5, MTMR3, LRCH2, ATF7IP2, NEURL1B, EDC3, GPR78, CCDC43, TWF1, MAP4, CMKLR1, CTHRC1, LRRC8B, DNAJC16, RNASEH2B, PHF6, FRS2, FBXO34, DDHD2, PAPOLB, RNF217, HYPK, MLXIP, KCTD16, EML4, ZBTB44, VPS13C, OLFM3, P2RX4, DYNC1LI2, TCF20, ZBTB47, ELMOD2, SYT15, HCFC2, GNA12, DGKH, LDLRAP1, LYPLAL1, EEIG1, NHLRC3, CXCL6, FBN2, AGO1, ZNF518A, COMMD3-BMI1, MRPS21, FERMT2, TBC1D15, CNBP, RAD51AP1, RGMA, PFKFB3, NEUROD1, NR3C2, SEC22C, IRS1, TPR, TFDP1, TRDN, ANKRD50, ATL1, DPYSL5, PPP2R2C, USP32, GLI2, TSG101, CCNA1, PRDM13, BEND3, MEX3B, RASD1, SRPK2, RPS6KB1, ARHGEF11, CBLL1, SOX4, LTBP1, ZPBP2, FBXL17, GMNC, MTDH, PNPLA1, EEA1, ZCCHC10, MINK1, CYP3A5, CELSR3, NDEL1, ADRA2A, PSG3, USP46, RAPGEF2, PPP3R1, RTL5, RAB31, TRIM3, SAR1B, CCDC71L, IPMK, PHF13, CCDC50, SPOCK3, ASH1L, MESD, HBP1, TCEA1, METTL9, RUFY2, CCN3, KPNA3, SEC62, RORA, GRM3, HDAC9, VANGL1, VOPP1, CNOT4, MARCHF8, ADSS2, ME1, NKD1, CSF1, ABCA1, KLHL28, LRRC40, PRLR, XPO1, HOXD10, CADM2, NHSL3, CSDE1, LASP1, PAFAH1B1, CALCR, INPP4A, RAD23A, NUP35, DDAH1, CREB5, ANKFY1, VAT1, CFAP97, MINDY2, HBS1L, EZH1, B3GAT1, CCNK, DPY19L1, TMEM170B, EPS15L1, EML1, RAPGEFL1, PIGA, SLC6A3, SLC7A10, RNF19B, ITGB3, AVL9, PCDHAC1, GEMIN2, MYCN, AP5M1, MOB1B, SEPTIN7, GTF2IRD2B, CEP85L, USP37, SDK2, TRAPPC1, THAP12, MAPK9, CENPH, DMD, ENPP2, PPM1B, DNMT3A, PFN2, ADGRB3, RHEBL1, ZFPM2, JDP2, SLC35C1, CUX1, NHLH2, RBM12B, WDR5B, ATG5, MAST4, VASH2, RUNX3, PIGN, SNX10, PON2, VIM, SUCO, SLC12A6, TOP2B, GNS, PHACTR2, FAM76A, MRPL19, FLT1, PAAF1, ZNF512B, PDE7B, MBNL3, EYA1, TAFA1, IQSEC2, HMGCS1, DAPK1, ERRFI1, TIPRL, WDFY3, SP4, BTN3A1, TOP2A, TTC39B, MDM4, NBEA, PRRG1, OTUD6B, FAM184A, RORC, HSPA4, ANKH, XPO4, SRSF4, KCNC1, PRUNE2, EPC1, USP24, MCAM, NIBAN1, RHOB, DOCK7, CEP350, HIF1A, JAK1, KCNA4, ZNF286A, LAMA3, PTPN12, B3GLCT, MAP3K21, SACS, DGKD, TM4SF1, ARAP2, WDR37, CAPRIN2, CLNS1A, SMIM13, SERTAD2, YTHDF3, GLCCI1, NIPA1, SNX13, BHLHE41, BICD2, TSTD3P, FAM219B, ANKRD17, CHST11, TNRC18, WIPF3, SSX2IP, RBL2, RFX6, UGT2A3, STK17B, SYTL4, LRRC55, SDE2, FAABTP, DORIP1, MAB21L1, FBXL3, ATAD2, KLF11, ERAP1, SYNGAP1, PLAGL2, A1CF, UBE2D1, CHST2, PLIN3, UGCG, CNEP1R1, ANKRD13C, TPRG1L, WIPF1, SRSF10, MAP3K2, CRYBG3, BTBD10, COX15, SLC1A3, PGP, SBF1, CNOT6L, UBE2H, ADRA1D, ATRNL1, ZNF704, GAN, LYN, PITPNA, SLC2A13, ACKR3, SRCIN1, RETREG3, ELL2, YTHDC1, ANKRA2, VCPKMT, CEP97, SOCS3, RGS8, NCALD, RALGPS1, PRR15, PIAS2, ZFAND5, WDR47, ALS2, PLAG1, SBNO1, RBL1, ATXN1L, ROCK2, SOX13, ARHGAP21, PPP1R18, PNKD, COL9A3, HSPA8, DPY19L3, PRKAA2, GRAMD1A, DTD2, RRAGD, ATF1, ZCCHC8, ZNF484, CNTN1, SPRED1, NNT, HOXA1, WASHC4, TENM3, JAK2, DLGAP4, HIPK2, DOCK9, TBC1D8B, HAPLN1, RHOC, ALKBH5, GPR137B, ZNF333, PTPN9, ZFYVE26, MZT1, FAM149B1, PKD2, DOK5, GRB2, SAMD8, PI4KB, GCSAML, ELK3, NEUROG1, S100PBP, GDE1, ITPK1, FOXG1, KDM3A, FOXO3, STAT3, STT3B, NADK, CARF, MECP2, LIN28A, CHCHD7, ISM2, SLC35A3, P4HA1, MAP7, WDTC1, SLC44A5, DACT1, SGMS1, PCDHA1, SCAI, ZNF521, MAP10, FBXO48, SH3BP5, MSI1, MIER2, PBX2, DOLPP1, CILP, INO80D, DIPK2A, ADAMTS6, TEAD1, CFAP418, NRK, EHMT1, CD99, SELENOF, DAB2, CDKN1A, TAF4B, TNIK, SCN3A, MAP3K14, ZBTB9, DENND5B, LRFN2, SS18, CHD1, ITCH, GCLC, TOPORS, RASGEF1B, FAM133A, CCNYL1, SESN3, RNF6, ZNF711, CNTN4, PCDHA5, CSTF3, RAB23, RADX, ADAM12, SETD7, TRIT1, ZFAND4, ZXDA, NUAK1, XRN1, NTN4, GARRE1, GTF2IRD2, GMEB2, TNFAIP1, UGGT1, APOL6, CDK1, PCDH7, LPGAT1, ZNF280B, SEMA6B, SLCO4C1, NFIB, PLEKHB2, ZNF681, PCDH15, ATRX, ABHD5, KANSL1L, NEDD4L, UQCC6, SRSF11, RPRD1A, ITPRIPL2, PLEKHA5, PPM1E, MAFG, ARID1A, WWP2, PPP1R1C, CCL28, MAPK4, TRIP10, PDE7A, NHLRC2, PDCD1LG2, CNKSR2, ANO6, WFS1, PTHLH, SAMTOR, GUCY1B1, PPARA, FNDC3A, RPL36A-HNRNPH2, TMBIM6, MPHOSPH9, ANKRD33B, NAV3, RAB10, TNRC6B, PIEZO2, ARHGEF28, DLG5, SAP30BP, BTBD7, EIF4A2, PPP1R3B, SCEL, GFPT2, MFAP3L, FLVCR2, ELOVL5, OSTM1, NANOS1, PIAS1, ADAT2, ADIPOQ, SCN9A, ALG10, DENND4C, TXNIP, ERBIN, PRDM1, SSH1, TM4SF20, GNA13, ARHGEF18, PERP, SYNGR3, NYAP2, ABL1, DDX5, NAGK, UGT3A1, URI1, GFRA1, SDAD1, PHIP, GABBR2, HIPK1, ADGRA3, TET2, ZBTB33, SFMBT1, CAMTA1, REEP3, KIF11, CDC37L1, PTPRJ, SEC24A, CMTR2, LRCH1, DCC, ZNF737, OSBPL5, FMN1, SLC35F3, TLNRD1, NF1, CBLN4, SCML1, PHF20L1, NUDT12, SH3PXD2A, KBTBD2, ITGA4, NFIC, MACF1, ACTR8, TDG, PAK2, RAD23B, CPNE3, DPYSL2, PAPOLA, SEMA3A, PALM2AKAP2, SNAI1, PIK3CB, RNF2, MYLIP, SLC17A7, QKI, ZBED1, FAM229B, OGA, IFNAR2, GTF2A1, LYSMD3, TBC1D20, IRF2BP2, ANKIB1, CYB561, PLCXD1, CDKN2D, FBXO45, CDK6, CARS1, TSPAN2, BRWD3, PCDHA10, CCSAP, SHCBP1, VAT1L, SLC4A7, RNF19A, CACHD1, NUP93, KCNK10, EDNRA, ABHD6, ANO4, ACYP2, N4BP2L1, MYO5B, SAMD4A, GNB5, NR6A1, KMT2D, ST6GALNAC6, TMEM64, ATG12, PTGR3, DENND1B, MYT1L, ASB4, TBP, PIP4K2A, PAM, CCAR1, PRG4, ATG14, CTNNA1, DDX3X, ZPLD1, MFHAS1, FAM169A, SLC30A9, APBA1, ZCCHC3, ARHGEF10, LIMCH1, MAPK8, KATNBL1, GOLGA8A, CAMK4, BNC1, HEATR5B, DDX59, SNRPD1, TNKS2, EML6, RELCH, ZDHHC21, E2F1, NDUFC2-KCTD14, SEC63, PPARGC1A, MFN2, MYEF2, ZFR, CD2AP, CBR1, HACD3, PLPPR1, FSTL3, FLVCR1, ZC3H12C, GLIS3, ZNF148, UBE2J1, PXK, RAB2A, DDIT4, PTP4A1, ZNF229, KCNB1, DDIAS, SERTAD4, CBFB, NONO, TNPO1, SPAST, CBLB, CAPZA1, WDR64, PTPDC1, ATP11C, SCAF4, CSGALNACT1, ZBTB41, PCDHA12, GPCPD1, AZIN1, ARID5B, SMOC2, MTX3, LATS2, RAPGEF5, SLC16A9, NEFL, NPAT, RAI1, GADD45A, RTN4R, NPAS3, PAIP1, SERF1A, TMX3, CD274, ZFHX4, HERC1, ELK4, CDCA4, ARMC8, ADAMTS3, OR2H1, DDX52, POU4F1, SLC26A2, ARHGEF12, UNK, KAT2B, PCDHA2, CHD5, FHIP2A, TEPSIN, KMT2C, KMT2B, TTC8, CPEB3, SP3, CSRNP3, FAM110B, EFCAB14, EXOG, TMSB15A, NEURL3, NIN, CLASP2, OVOL1, GIGYF2, NR4A2, SMOC1, ACVR1C, DMXL2, FRZB, STAG2, ZYG11B, SH2B3, L3MBTL3, RAB32, AVEN, BCL11B, SHOC2, SLC4A4, TAF9B, FXR2, GNAI2, MPZL2, RCOR1, ADGRF5, RPP30, CA10, NKIRAS1, BCOR, LZIC, CXCR4, KLF6, KCTD8, ARL4A, ABL2, SMDT1, MIDN, EZR, CHMP2B, PHF3, MAPRE3, STYX, HPS5, KLHL15, PTBP3, KXD1, DLGAP1, C3orf70, PDLIM5, AFAP1L2, ITGAV, SLC30A4, RUNX2, ZMYND8, SLC5A3, UBE2Q2, ZNF264, BECN1, ARID4A, DERL2, ETF1, RBMS1, KHDRBS2, RNF128, TUT7, MAP3K5, ATG2B, HTR5A, GRIA2, CDC14A, MARK1, CELSR1, ZNF202, BCL2L11, PTPN4, PROSER1, WWP1, MIMS2, CAMKK2, SCN2B, CRKL, ABI1, DSC2, ZFYVE28, MEAF6, NAPG, SLC25A34, STK38, FBXO21, NEFM, PCDHAC2, POLR3E, G3BP2, ADAMTS9, RBBP8, C6orf120, CTTNBP2, SEMA4B, SLC49A4, YAF2, KDM7A, PEX5L, KRAS, PCDHA7, PGM3, FTHL17, BDP1, WDFY2, SKIL, TMEM229A, OXR1, EPB41, HTRA3, CAPN5, SLC39A10, LYST, FAM3C, NPLOC4, UBAC1, ZEB1, DCBLD2, PLA2G12A, PPP2R2D, GAB1, UNC5C, MYBL2, RAB27B, BRD10, PTPN13, FGD4, PCDH11X, SEC61A2, LGI1, ZFHX3, AKTIP, IREB2, PPP1R9A, HYCC2, XPR1, RAP1B, ZZZ3, SVOP, CROT, TFAM, ABHD10, LPP, BEX2, NSD2, RBM41, FOXJ3, LAPTM4A, TRPV6, PCMTD2, ZNF34, RPGRIP1L, LHX1, CLIP4, RAB38, PRDM6, KANSL1, ZNF658, EGFL8, TP53BP1, FBXL20, PXYLP1, VASP, HERC4, HACE1, IKZF2, LRRTM3, SACK1F, GPT2, NFATC3, HIC2, CC2D1A, ANKRD11, GPC4, CDK12, ZBTB11, JADE3, EIF4G3, BEST3, GNB2, LEPROT, TRIM36, SUMO1, RNF122, TMEM245, RAPGEF4, FAP, VKORC1L1, PIK3CD, POC1B, CNRIP1, CALU, CHP2, FGL2, RAB11FIP5, FKBP3, ORC2, IL36RN, RAB8A, PTBP2, ZNF713, WASF1, ARL6IP1, IQCJ-SCHIP1, PTPN2, PRPF40A, SNX33, SLC6A11, NCAM1, CSNK1A1, KIAA1191, EPHA5, KLHL2, LRRK2, NEXMIF, PDCD10, SLAIN2, FGD5, SINHCAF, BTG3, WDR17, KCTD9, CYP24A1, ZMYND19, TET3, SQSTM1, ATG16L1, YOD1, ZBTB34, ZBTB21, TFRC, SEPTIN10, MAPK1, TMEM265, ATOSA, FEM1C, NR5A2, RFC1, PCDHA3, RGMB, CAVIN4, CCND1, ZNF519, ZFYVE9, CRY2, IRX4, DLL4, TJP1, AGFG1, LCOR, CSAD, FBXW7, DENND10, MAP6, E2F5, PPP1R2, PHC3, ABCD2, MARCHF6, ANGEL2, RGS3, WDR7, DR1, MCL1, ZFP91, CRB1, SLC25A36, SLC16A6, ZNF827, ETNK1, ELAVL2, PDE10A, TGM2, STIM2, SHB, TLL2, BRWD1, MAML1, RUNX1, MGST3, MAP3K20, LRRC8D, TP53INP1, SERF1B, TSHZ3, SLITRK3, MAST3, FJX1, ITGA8, GOLGA6C, TOGARAM1, EBF2, OTULINL, RNF157, CEP120, ATRN, SPOPL, MTF1, KLF10, ATP1A2, BAMBI, TENM1, TBC1D9, TENT2, JPH4, RFX7, LRRC17, SV2B, TTPAL, KRT10, MEOX2, HEG1, SKP2, FAM13A, PCNA, PKD1, GUCY1A1, GKAP1, FBXO42, MAP3K7, PTGDR, DNAJC27, RASA1, ZNF529, ZBTB8A, JADE1, MEF2A, OSR1, CCDC97, TRAPPC8, TMED7, FOXD1, STRIP2, RALA, KCTD5, ANXA7, SOWAHC, CENPQ, FPGT, PHLPP2, SPTY2D1, MTURN, TRIP11, NECAP1, APCDD1, KPNA2, LATS1, SSH2, WASHC3, AFF4, TAL1, DBT, CNOT6, FGG, ZNF275, PGM1, ZFY, RAB22A, ZNF91, FAM227A, GXYLT1, LRPAP1, OPRM1, PRICKLE1, KPNA6, FAM117B, TGFBR3, FBXO22, FBXO31, UTP23, SCHIP1, UBR2, USP31, LOX, PRCP, SNX18, TRIM25, RAI14, ARID4B, IDE, TCIM, CCDC117, PLPPR4, JAKMIP2, MINAR1, TMOD2, NUFIP2, DPP10, REV3L, S1PR1, SUSD6, DCUN1D1, MYH11, OSBPL8, SCAMP2, POLR3G, TMEM236, CREB1, STK35, TOX, GPR137C, B4GALT6, SMAD1, MBOAT1, MMAB, CASTOR2, NKX2-2, PCDHA11, DUSP2, TMEM138, GPR19, ADPRH, MYO1H, MYO1B, C11orf71, KSR1, GPAM, PDE5A, YPEL2, EGR2, PAIP2B, ZIC3, ULK1, RCCD1, SGCZ, NCOA3, GALNT2, DNAL1, PLXNA1, IKBIP, ELAVL4, LYPD6, NFAT5, SIX1, LAMTOR3, MPZL3, CCDC85C, ADGRA1, ADAM22, CEP41, MEX3C, BAHD1, KIF23, STK39, LRRC8C, ACTR1A, ZBTB4, TM9SF2, SREK1, FOXP2, ZHX2, SPEN, PCDHA4, NRBF2, FNDC3B, PITPNB, UBN1, CCDC120, FGD6, CNTNAP2, CALM1, ARHGAP29, ANKRD29, CEP170, KIF2A, FGF12, R3HDM1, MCHR2, THUMPD1, STX16, ATP6V1A, GOLGA1, PDGFRB, PLCB1, TMEM135, RACGAP1, MCC, TMEFF1, CAPZB, SNX8, HAUS8, PHTF2, MBTPS2, SPART, PDGFRA, RAB8B, ATXN3, PAK5, TM2D2, RIMBP2, RAB11FIP1, PCDHA13, PRDM5, NPAS2, SLC38A2, TAB3, ANXA2R, CCNT2, UEVLD, IRF1, GJA1, SUV39H2, ROR1, MEX3D, RPS6KA5, NDUFC2, PSMD11, ZNF367, ACSL4, KCTD7, PPARGC1B, CDCA7, FYCO1, LHX6, NAP1L4, PTDSS1, MFSD8, TXNRD1, ASB3, MSL2, CDC42BPB, ARL8B, ZNF345, MARCHF4, AFG1L, PSD3, IDH1, SEC23A, DUSP10, ZNF260, UBE2I, CCNE2, ZNF678, AKAP11, NT5E, SSBP2, ZNF614, BLCAP, DCUN1D3, SLC38A7, GPR63, RALGDS, ADO, APELA, BBX, NUCKS1, YY2, SLC41A1, PIP4K2B, BRAP, PCDHA6, FCHO2, TAGAP, CBX2, FBXO32, ASXL1, LRIG1, AHNAK, LDLR, LCLAT1, DCLK1, CYRIA, EXTL2, RNF220, C2orf69, SCN8A, BRD1, KCNB2, DESI2, ATP2B1, RPS6KA6, TAF5, RNF38, MEIOB, TSPAN9, ZFX, PCDHA8, MYNN, SLC35F1, RAB4B, FAM91A1, HECTD2, UNC80, ACVR2B, AGO3, IRF9, USO1, PSIP1, MSR1, ADAMTSL3, AKT3, ABCG4, KDELR3, CADPS, NAA25, SGIP1, ERC1, SERP1, CD53, ST3GAL1, PICALM, CCDC6, BRMS1L, JOSD1, PLEKHO2, NEUROG2, BMPR1B, TMEM121, MCF2L, ARHGAP6, TMEM25, ANKRD55, LCORL, HCAR1, RSRP1, PCDHA9, REEP1, INA, PIK3R1, MAP3K9, NRIP3, HIVEP1, ZNF2, RAP2C, RAB15, UBN2, VLDLR, UBE3C, CAMK2D, TMED4, EIF4E, TRMT5, ZNFX1, ENOPH1, ACTR3C, ORC3, GOSR1, OSM, VSX1, GPR22, GPR6, FAM13C, MAFB, SEMA7A, SLC47A2, CNOT7, NAALADL2, PLEKHA3, TNRC6C, EFNA3, ESYT2, PTPRD, ETV1, PPM1D, DRD1, PHF21A, CBL, NRP2, SALL1, UNKL, FLI1, CFL2, CD109, NHS, CTSA, B4GALT5, FTO, USP28, ZCCHC2, SS18L1, SYNDIG1L, MKRN1, LMLN, ZDBF2, TBL1XR1, USP3, CTNND2, PTEN, FRMD6, CYBRD1, CD47, C9orf72, ATAD5, NEK7, SHISA3, TIAM1, HNRNPUL2, LMBR1L, WNK3, RB1CC1, LIMA1, EIF4G1, TSEN15, CNOT9, CUL2, ZBTB18, PARD6B, TTPA, RSBN1, SLC30A7, IFT81, MOSMO, MMP24, DAAM1, PCDH10, SLC6A6, RTKN2, IL1RAPL2, SRGAP1, GEMIN5, GRM5, CREBBP, SATB1, RAVER2, CADPS2, UBE2V1, ASB2, SERINC5, CHIC1, GPR75-ASB3, TMCC1, ZNF304, ACTC1, ARHGAP1, PDS5B, RFX3, IKZF4, ARMH3, RBM12, MKRN3, ANKHD1, DNAJC25-GNG10, SOCS6, ZNF189, CACNB2, NAA30, RNH1, EGLN3, SRSF7, RHD, CLOCK, NEURL4, ZNF181, ZNF652, PTPN3, TMEM87B, FAM43A, EXOC6, MASTL, OCRL, TAOK3, AMPH, ITPRID2, IGFBP3, CAND1, VMA21, KLF9, LHX8, KPNA4, AP2B1, BICC1, PARP16, ENPP5, KAZN, CLDN11, EMSY, MAP4K4, SEPSECS
